Paper: PMC10643678
Source: Rummagene, which extracts columns of genes from supplementary tables. Genes are given as human symbols even where the study used another organism, and not in the table's order.

Column: 41598_2023_47132_MOESM3_ESM.xlsx-Result_COAD_FDR-Supplementary_Table_1
Caption: (TCGA). Differential expression of patients presenting high EGFL7 expression vs. low EGFL7 expression presented **1**  Supplementary Table 1
Genes (1672): SYT11 C4A EFNA5 GLI3 LOX CRIP1 PDE10A FXYD6 CHST11 ISLR PIK3R6 OLFM4 PHYHD1 CTSW LYPD1 KCNMB1 FAXC C1orf54 LAMP5 LILRB4 SLC16A7 OSCAR CEMIP C19orf38 CYP2B6 CEL FBLN7 PTPRC MICU3 OLFM1 CLEC3B FHL1 MMP23B TEK FGF2 ARL4D LAMA2 SCN3B SERPINE1 TAGLN ANGPTL7 ZDHHC15 CXCL13 NKD1 ADORA3 SYNGR3 GDF6 CACNA1H C1QC FXYD1 SPARC SEMA6B RHOJ XKRX PLPP7 ADAMTSL1 PDX1 CYP26B1 TGFB1I1 CCL23 GNB4 PCOLCE2 ARHGAP22 VASN TDRD5 CLDN1 DOCK10 FRMD6 ADGRG3 METRN LILRA5 CPNE5 BAALC HSD17B14 TTYH2 NXPH4 TM6SF1 GPIHBP1 CAVIN1 CALCRL NXPH3 CD69 ATP8B3 INSYN1 IL10 FBXL7 TAGLN3 HCST KIF1A IKZF1 CFAP92 TBX21 SRGN RNF43 GPR160 GNG2 CYP21A2 EPHA7 SELP DZIP1L WDFY4 SSTR2 CDO1 FGD2 ITGB1BP2 SV2B SIGLEC9 HSD17B6 GIMAP1 PLA2G5 UNC13A SNAP25 ENOX1 PDE7B SCN11A BST2 SEMA5A C1QB GZMK LAIR1 OSR1 NFATC1 MGP HAND1 SMARCA1 FBN1 COX7A1 LDOC1 GFRA3 ACKR1 CYTL1 CNTN4 DOCK4 PARVG DNM1 KCNQ5 HOXB2 VGLL3 RAMP3 MEOX2 TMCC2 PTPRZ1 ADAMTS1 NAP1L2 IGSF6 TSHZ2 UNC5A ZNF229 CA11 TNFSF12-TNFSF13 DES DNAJB5 CTXN1 TNFAIP6 COL1A2 EREG TMEM47 CAVIN3 CLU CALD1 ABCC9 MPEG1 CA7 ITGA7 GFPT2 AKT3 EVI2B SPOCK1 ARSL NEFL RRAD COL13A1 TWIST1 SUSD2 PGR COL5A3 SLAIN1 CSF2RB TMEM130 NEGR1 OTOP2 BCL6B PRLR RCN3 KIF5A FABP6 NKX3-2 GASK1A CCL3L1 BCAT1 PLEKHO2 SATB2 CD300A CXCL10 MPPED2 CD38 TSPYL5 MT1G ADGRL4 MT1H ALOX5AP ARHGEF17 ARHGAP10 ASPA MMRN1 HOXC6 EGFLAM FLNA FCGR2C CYP4F11 ECM2 SIGLEC7 SHE ZDBF2 KLF2 LEFTY1 MASP1 S100B PRKAR2B HCLS1 NLRP1 VSTM4 DPT MRC2 ZNF683 NUDT11 SYNDIG1 STAB1 RSPO2 CD48 CD96 SPON1 PI15 KCNK2 MS4A2 KRT80 MN1 HTRA1 FMN2 CADM3 ZBED2 SOX8 ANXA1 INMT A2M KIF5C RNF180 LRRC19 CD274 PLAC9 SCN1B LGI2 C1S FAM3B HIC1 HSD11B1 TIE1 CD300C BCL2A1 ITM2A SYNE1 DIRAS1 CORO6 GPR15LG CSRP2 BAG2 SLC4A3 PGM5 FGF14 TSPAN18 PTGER3 GALNT16 SLC1A3 BCHE CD72 LAPTM5 MAL SPTBN4 LMO3 MATK HBB PCDHGA12 NR3C1 TYROBP GPR162 MRGPRF SYNM REEP2 ZNF135 ITGAM GPC3 SAMSN1 ARHGAP15 DPYSL3 STARD8 LST1 SGCA ESAM SST MYO5A DOK3 TASL CACNA2D1 ADGRF5 PIK3CD PABPC5 CYYR1 VEGFC LIMS2 PLA2G4A ROR2 DTX3 TMEM35A MITF FAM110D HDC SCARF1 TNC ALOX15B FAM124B SLC49A3 GJA5 ATP10A IHH ABI3BP SNAI2 SLC6A17 RUBCNL NACAD ARMCX1 GIMAP7 NAV3 TRIM54 NCKAP1L OLFML2B ADGRL2 TREM2 IGF2 ADAP2 CALB2 KCTD12 RSPO1 PDGFRL PYY MRAS PHLDA3 ADAMTS2 BAHCC1 CDH19 N4BP3 DSEL SYT4 MYOCD PSD EPHX4 FAP VNN2 ELOVL4 THBS2 PDLIM7 CCR1 COPZ2 CD24 MAP2 RGS19 TUB RAB34 ETV4 NIBAN1 DBN1 ADAMTSL4 TPSB2 SLA PCSK1N GLI2 GJC1 TPM2 RTL5 EGFL7 IFFO1 LTC4S NELL2 SLC35D3 JCAD MSRB3 LYNX1 RASSF2 PTAFR RBPMS2 CNR1 RAB31 PTGIR HLA-DPA1 CP P2RX7 P3H3 FEZ1 HOMER3 ACSS3 ADRB2 CADM1 HOXB9 BEND5 RARRES2 RTL8B RIC3 EPHA4 GUCY1A1 TRPS1 ZNF671 COL16A1 SYNE4 FCRLA TNNT1 AQP1 NRROS LGR5 PEAR1 TFPI GPR146 MEI1 PCDHB5 NKG7 TRO FAM78A SCG2 GNG7 ANGPTL2 FABP4 LSP1 STX11 MAPK12 ADAM23 LHX6 FCGR2A CAP2 NOVA1 PLN STAT4 CHI3L2 APBB1IP NOVA2 CD79B CXCL14 PCDH12 HCAR2 MYLK IGSF21 REM1 SYNGR1 EBI3 NBEA TCL1A CCL13 NALF1 VMO1 RADIL RAMP2 GPM6A CHST3 BEX4 CSPG4 RNF150 MTCL3 SLC2A3 SERPINA3 PRDM8 PAMR1 ENG BNC2 SCARF2 ITGB3 LILRA2 LCAT IL16 PTHLH AKAP12 CD37 C1QA NLGN4X ACTG2 PRAM1 FAM124A HTRA3 GAP43 KIF19 FBLN5 HCN2 TNS2 RAB3IL1 CLIP3 LTK KIF17 ZIK1 TNS1 GAMT DOCK8 TRIM7 SLC45A1 HOXC4 SIGLEC14 KLRD1 BASP1 SPEG MYRIP SALL2 RASD1 NRK C5AR1 JAM3 TNFRSF8 MMP9 TMEM204 FYB1 FAM171B CACNA1D MS4A1 LRCH2 IL21R CHRDL1 HMCN1 TFPI2 COL3A1 FERMT3 HOXD8 DOK2 C1QTNF7 OSM MEIS2 TSPAN11 SEPTIN4 PTX3 C3AR1 P4HA3 CRISPLD1 FCER2 NLRP2 SH2D3C HBA2 PTH1R ABCA8 RASAL3 SSC5D PODN CCL4 CD33 JAM2 SPART FNDC4 GRHL3 APOD MADCAM1 PTPRS PLP1 PSTPIP1 COL15A1 PLA2G2A DDR2 PLCB4 EPB41L3 COLEC12 LILRB3 COL6A3 CILP SRRM3 AMOTL1 SPIB TMOD1 IFI30 PPP1R16B DLG2 ARHGAP25 COL18A1 TRIB2 ADA2 PLEK KCTD15 PDCD1 CLDN11 OSMR ERG CLDN5 PRF1 MMRN2 KIF26A HLA-DOA CD34 JAML LTB IBSP CHST2 TCEAL7 CFD AFF3 CCL19 DCN ENPP2 KANK2 LTBP3 PLA2G2D GPM6B GMFG HCK MILR1 HEG1 LYVE1 MAGED4 MFAP4 RTN1 ABI3 FBXO17 PCDHGB7 SLITRK3 LINGO1 CLEC2B MS4A4A ITGB2 KCND2 CHST10 SCARA5 SCIMP DCHS2 DACH1 C7 TACR1 CD8A PIRT NRP1 TNFSF8 LDB3 SGCE ICAM4 FPR3 ABCA3 FAM107A ZNF366 FDCSP CRABP2 PLEKHF1 ARHGEF4 CDH2 HOXD1 PRPH2 ISM1 FSTL3 RND2 CHST15 CD300LF PI16 MSN SYPL2 RERG AXL PLXDC2 PKHD1L1 ANGPT1 TLR1 LRFN5 MAPK8IP2 POU2F2 SLC37A2 SYNE3 HTR3A ANK2 TMPRSS13 TNFRSF18 PHYHIP PYGM EEF1A2 NOX1 FIBIN ANGPTL1 ADGRB1 LY9 CCL4L2 IRAG1 GAS7 P2RX1 GFRA1 SYN3 EFHD1 WSCD2 CCL8 EFS CD79A DYNC1I1 MAB21L3 NSG2 LMOD1 FOLR2 CHRFAM7A GREM2 GLIS2 FREM2 TRPV2 CRLF1 GRIK5 CDHR1 MS4A14 ADORA2A ARC IYD TMEM108 ASPN TMEM121 CYTH4 PTPRM AFAP1L1 RIMKLB TCF4 CD14 FAM110B CNRIP1 LILRB5 EMCN AXIN2 SFRP5 SECTM1 HLA-DMB CEACAM7 RFLNB CXCL12 STON1 KCNJ12 CSF1 CILP2 CNTNAP1 RGS4 ATP1A3 ZFHX4 CEACAM6 SV2A GYPC SLIT3 GUCY1B1 VCAM1 PRND RGS9 CXCL9 KLHDC8B CBX6 FERMT2 VAMP5 IDO1 MTCL1 APOC1 ZNF385A SGCD LZTS1 B4GALNT1 SERPING1 GLIPR2 LRRN2 RAMP1 A4GALT DPYSL4 EMILIN1 CYP7B1 ADAMTSL3 BCAM SLC3A1 MYH3 TMEM200B FBLN1 WNT10B PDZD4 PLIN1 SORCS1 PNMA8B KRABD3 APBA2 OMD SEMA6C KIAA0408 SOBP GIPC3 TNFAIP2 CCL14 SIRPB2 LCP2 TTLL7 ALPK2 HAS1 SYDE1 PPP2R2B PIK3R5 POPDC2 STMN3 CNTNAP3 CD209 MAF CPEB1 ITGAX NLGN2 NRXN1 EML1 KCNK3 ARHGEF15 TAGAP G0S2 PDZRN4 SYT5 PRPH PRRX1 FCER1G FGFR1 MXRA8 TRNP1 GCG CNTN1 GPSM1 BGN CFAP20DC CARMIL2 TPSAB1 POPDC1 CD52 CHRD RCSD1 TUSC3 SLC11A1 CALHM6 HBA1 CFTR PLEKHO1 DPEP1 SEMA3D LRRN4CL HLA-DRB1 CLEC12A HSPB6 MYH11 DLG4 CERCAM PALMD NPTX1 EFEMP2 PNMA2 LY6H CERS4 SLFN13 C2CD4C LILRB1 PDE2A KIFC3 ENTPD3 SLFN11 SPARCL1 GSTM5 C1QTNF3 PDLIM3 CXCR4 PRG4 CFH KRT23 RASGRP2 FNDC1 ADHFE1 AIM2 CDKN2B RASL12 PRDM6 ALDH1A2 ST8SIA1 HOXC9 SEMA3E OXGR1 SULF1 CNTFR COL8A2 TMTC1 RBP5 CXCR5 CD109 PCDH7 RBFOX3 LOXL1 GPAT2 DOCK2 CHGB HLA-DRA SLC5A1 PENK BMX RAB3B WDR86 ATP1B2 CSF1R GAS1 MAPK11 CRIPTO3 PREX2 SIRPA SP140 SLC17A7 NCAM2 TCF7L1 SRL VSIG4 ESR1 SARDH GZMH TUBB2B GSN CBFA2T3 CRYBA2 HSPB7 MS4A7 POSTN APBB1 DAAM2 VWA2 SCN9A FSTL1 HLA-DRB5 ADAM12 TMEM255A FBXO27 ZBTB16 LGALS1 CCBE1 DUSP26 TIPE2 SLC7A14 CYRIA P2RY6 APOE GIMAP8 TUBB6 TPST1 ADAMTS5 TAL1 PTGS1 CSDC2 SFMBT2 TMEM91 SFRP4 NLRC4 ACE2 EPHA3 IGFL2 FAM20A PTPRU TLL1 FLT4 SNCG LYL1 THEMIS2 SYN2 SRPX COL1A1 ARL4C CTTNBP2 SNAI3 LIFR LIMD2 GGTA1 CNGA3 PIEZO2 CCR2 SIGLEC5 CAVIN2 RGS2 SPP1 APOL3 S100A8 GFRA2 BACH2 THBS4 HTR2B SMARCD3 P2RY14 CD53 MFAP5 ANTXR1 SETBP1 NTNG2 COL24A1 PDLIM4 SOX7 HAND2 NCF2 MCTP1 SLAMF7 CD93 PRKD1 COL6A2 JPH4 C16orf54 NDN FMO2 CYP2W1 RELN ABLIM3 FAM167B RGMA TNXB KCNE4 SIRPB1 RBM20 ADGRB2 PKNOX2 LILRA3 CYGB CPT1C TMEM88 MMP2 LUM SIGLEC10 FBLN2 MYL9 DUOXA2 SLC24A3 NCF1 IL6 WAS NTN1 SPDEF SLAMF8 MSR1 KCNJ8 C1R HOPX P2RY8 C14orf132 HAVCR2 FGL2 TRPC6 FCGR3B BMP6 COLGALT2 JAKMIP1 ARHGAP9 CHST1 ISYNA1 NTM NXN NPR3 MYCT1 SOX17 HOMER2 APLNR HAPLN3 EVA1B ITGA5 IL2RA NOX4 CYBB MAP3K12 CAND2 COXFA4L2 TAMALIN FCGR3A PRIMA1 OLFML1 DIPK1B MAB21L2 LRFN1 GPRASP1 SLC7A2 PPP1R1A SLIT2 CDH5 AGTR1 ASCL2 DAPK1 ADAMTS10 ARHGAP30 SLC9A9 ACSL6 AOC3 TNFRSF19 MAP6 NR1I2 ZFPM2 LY6G6D AIF1 TSHZ3 IQSEC3 LILRA6 MAP1A NAALADL2 JPH2 IFIT1 HRH2 CHIT1 FMO1 KCNJ15 SYNPO2 SLC15A3 EGR2 CIMAP1B LILRB2 TG CLEC14A SELL SHANK3 CRTAM AIF1L PRDM16 ZNF626 AXDND1 EVI2A MEF2C MMP28 LAMA1 FAM171A2 KLRK1 FCGR2B MOXD1 FAM20C CRYAB PTPRCAP TMEM273 CCDC80 ZNF467 SOX18 TLR7 CHL1 GIMAP5 PCOLCE NECAB1 COL10A1 LRRC55 MT1M ZNF521 WNT9A PRKCB DNAAF9 TCEA2 NPTXR KCNN3 WWTR1 ATP1A2 TBXA2R GABBR1 CFL2 GBP5 DACT3 MNDA FILIP1 FLRT2 MPDZ POMC GPR68 COL6A1 ITIH3 GNLY WTIP CFP ATP8B2 SAMD11 SDC2 MAGED4B GPNMB DPYD CCDC102B EMP3 MDGA1 AVPR1A PRELP TFEC NPR1 MAMLD1 PTGDS SFRP2 FOXQ1 FGF1 ECRG4 LOXL4 NALCN GZMM MT1A DLC1 SOX10 DOK5 ADAMTS16 ADCY2 CCL3 COL14A1 ACP5 ZEB2 TGFB3 SCN7A GNAO1 SVEP1 PLIN4 LRRK2 DIPK2B SDK1 CYS1 LCP1 MYADML2 CHRNA3 TMEM45A RHOH KLHL4 SUSD5 MPP2 MS4A6A SERPINF1 ECEL1 CCL5 MAPT ARNT2 PEG3 KANK3 PAPPA EBF4 FAM13C TBX1 CD7 OSR2 LHFPL6 MT2A THBD DYSF SEMA3G STUM MEGF6 CLDN2 OLR1 PLCXD3 TCEAL2 SLC4A4 PRKAA2 FHL3 IRAG2 TYMP CHST6 CNTN2 VIPR2 CD163 CORO2B BTK RIPOR2 TMEM252 FST ACTA2 PLXNB3 PLCG2 DTNA MCAM SCG3 DZIP1 FCGR1A CHRM2 AHNAK2 HSPA12B FAM180A CYBRD1 MCEMP1 F13A1 PCDHB7 A1BG TNFSF12 FGR OSBPL6 PEG10 SELE RBP2 TREM1 FMNL1 HIF3A SELPLG COMP MAOB LRRC4C DPP6 EDAR LY96 PTGIS COL23A1 FLNC HLA-DPB1 TRAF3IP3 PTCHD1 P2RY13 CRISPLD2 ADAM33 COL8A1 FCN1 ADSS1 ZNF469 FES NEXMIF VIP MFGE8 VPS37D TIAM1 EHD2 NEFH GIMAP4 NOTCH3 KIAA1549L TSPAN2 CFAP263 IGF2BP3 ARSI C3 CCL18 DNER ATP2B4 CCDC69 PLXND1 DRC11 PPP1R3C CIDEC LHFPL7 CD180 DUOX2 PTN MEIS3 CPA3 CCN5 GALNT15 EPHB6 USHBP1 APOBEC3G SLC2A5 LRP4 HVCN1 SEPTIN5 TGFB1 ZBTB46 FFAR2 CALHM5 RASGRP4 UBE2E2 AMPH MAP4K1 DPY19L2 NEXN QKI MRO MYO1G GABRB3 MT1X PDE1B STMN2 PECAM1 SCHIP1 CCL2 FZD4 ALPL TSPAN32 PAH GRIN1 MFNG IL10RA CLIP4 PNCK RYR1 FPR1 NAP1L3 INKA1 RGS1 CAV1 RIMS4 ADGRA2 MYOM1 MAP1B ADAMTS4 ACTC1 CHGA EVC2 ARHGAP20 HLA-DQA1 TENM4 SCRG1 PRICKLE1 APCDD1L GREM1 RAB6B NLRP3 BEX1 CCDC8 FYN SPHK1 LDB2 KIAA1614 ZNF512B ENPP3 HHIPL1 PCSK5 CD19 C1orf162 PRX GPC6 ITGAL LRRC36 GRIK3 CYP4F2 CCDC88A S1PR1 COL22A1 SPOCD1 TBC1D10C GZMA RASGRP3 SCGN CLMP CASQ2 CD86 IGFBP6 CIITA SIGLEC1 CES1 EBF3 CTSF ROBO4 ALDH1A1 OBSL1 PDGFRB ANKRD35 ITGBL1 CD248 PTGDR RASIP1 EVL ROR1 NGFR SLC22A17 SASH3 LRRC25 CLEC10A UBE2QL1 MARCO AZGP1 RBP7 CLMB CLIC2 TESPA1 CD84 FGF7 UST BOC MUSTN1 CYP1B1 MYO1F ST8SIA4 SYNC PLAAT5 HLX L1CAM MMP17 BRINP3 PILRA CMKLR1 PHLDB2 HS3ST2 TMEM59L IL1R1 CD4 ADCY5 PLPP4 ECSCR FN1 ADGRD1 CDK14 DPEP2 LONRF2 PDE6B CSF3R DEPP1 PALM JAKMIP2 ADD2 NEFM AQP9 ROBO3 BHMT2 PIANP PCDH9 TLR8 GRM8 CASS4 AOX1 ASB2 LAG3 RUNX1T1 PLXNC1 IGFBP5 CCN1 SLC29A4 NNMT MRC1 ANGPTL4 MCC DCLK2 TRPC1 ADAM32 LCN10 B3GNT7 CDKN1C SCN4B POU2AF1 MT1E FHL5 CDH23 ANO5 TWIST2 CPVL ZNF208 HSPB2 ZNF154 RASSF8 CLEC11A VIM IRAK3 TRPV4 MFRP MAP9 EVC RSPO3 BLK ADH1B CRIPTO CMTM3 PPP1R14A ST3GAL6 DCLK1 TIMP2 GJA4 MEIS1 IGF1 HK3 AEBP1 TSPAN4 CEACAM5 INSM1 PMP22 THSD7A KCNMA1 PLAAT4 OGN PTPRN ZNF304 EFEMP1 THY1 FLI1 CPXM2 CD36 HSPB8 SNCA NRP2 YPEL4 MAPK4 KCNJ5 OLFM2 CLEC4E LAYN CNN1 GLT8D2 VWF CHRDL2 SHISA3 MUC12 GCNT2 TENT5B PNMA6A CR1 ST6GALNAC5 PDE1A DEMA1 MEOX1 FSCN1 SORCS2 MAMDC2 SCN2B THSD1 SPI1 CALHM2 MEDAG GPR34 STAC ZNF667 CADPS ST6GALNAC6 TMEM100 POU5F1B C16orf89 EBF1 GPR176 MAPK10 SOCS3 BMERB1 LY86 CLEC7A PANX2 ADCYAP1 SDS IFI44L PTGFR ZEB1 TNFRSF4 CTSL INA CRTAC1 ITGA10 KLHL6 CLEC1A DUSP1 HUNK CCDC184 S1PR4 GIMAP6 TTYH1 SCARA3 VAV3 TICAM2 IL6R SFRP1 CR2 BEND6 GPX3 LOC728392 CPZ SLC2A6 MAFB TNFSF13B ADCY4 RIMBP3 NTSR1 PXDN MLLT11 STK32B FCRL5 CTSG OPRL1 KCND3 GGT5 TACR2 NUDT10 PDGFB ADIPOQ PNMA8A CD22 GNG11 APLP1 PLXNA4 SHISAL1 MYOC ABCA9 PRRX2 SELENOM ACAP1 CRIP2 LAT2 CCL21 PCDHGA4 IRF4 FPR2 ARHGEF6 STOM ENTREP1 PTPRO ADAM8 RAB42 F5 GRID1 HLA-DQA2 UCHL1 NHSL2 ABCA6 ARHGEF25 PDCD1LG2 ANPEP PCDHGA6 CCM2L STEAP4 GSDME
